Paper: PMC7876550
Source: Rummagene, which extracts columns of genes from supplementary tables. Genes are given as human symbols even where the study used another organism, and not in the table's order.

Column: fgene-11-573344.nxml--Unnamed_5
Caption: with previously described genes of the bovine genome (FDR 8.77% and p = 10–4; **Table 1**)  Single-nucleotide polymorphisms (SNPs) distributed in genes in the physical map of the bovine genome identified by genome-wide association study (GWAS) for 305-day milk yield using a 50 K SNP chip in Girolando cattle from Brazilian herdsNameNUB1SLC24A2KHDRBS3MARCHF10CD47SLC51AHES1BET1WDR86ANXA5GRID2FAM114A2SSBP2EDIL3U6PAMELAVL2TMEM247FBXO11ITGB1BP1FAM135BTEX355S_rRNATANC2SLIT3MAP1BHSPB3FSTCDH12IREB2GCNT2SLC35B3MBPLAMA3BMPR1A
Genes (33): ANXA5, BET1, BMPR1A, CD47, CDH12, EDIL3, ELAVL2, FAM114A2, FAM135B, FBXO11, FST, GCNT2, GRID2, HES1, HSPB3, IREB2, ITGB1BP1, KHDRBS3, LAMA3, MAP1B, MARCHF10, MBP, NUB1, PAM, SLC24A2, SLC35B3, SLC51A, SLIT3, SSBP2, TANC2, TEX35, TMEM247, WDR86
